Paper: PMC6425264
Gene lists read by software from the paper's tables and supplementary files (Rummagene). Names were converted to human gene symbols, whatever the organism studied; row order is not kept.

Column: etm-17-04-2734.nxml--Target_genes
Caption: is 12 and 9, respectively. The relevant information is listed in Tables III and **IV**  Predicted target genes of miR-223 by integrating the novel probability scoring method (TargetScore) and TargetScan approachHAUS6C18orf54ZBTB42PKNOX1PARP1LAYNFBXW2CYB5ASLC39A14
Genes (9): C18orf54, CYB5A, FBXW2, HAUS6, LAYN, PARP1, PKNOX1, SLC39A14, ZBTB42
